Paper: PMC12419384
Gene lists read by software from the paper's tables and supplementary files (Rummagene). Names were converted to human gene symbols, whatever the organism studied; row order is not kept.

Column: medi-104-e44260-s001.xlsx-Supplementary_Table_2-Unnamed_3
Genes (35): ABCA1, ACLY, AHR, ANGPTL3, ANPEP, CES1, DPP4, HCAR2, HCAR3, HDAC2, HMGCR, ITGAL, LPL, MMP25, MTTP, NNMT, NPC1L1, NR1I2, NR1I3, PCSK9, PPARA, PPARD, PPARG, QPRT, RXRA, RXRB, RXRG, SLC22A8, SLCO1B1, SLCO1B3, SLCO2B1, SOAT1, THRA, THRB, TPO
